Gene lists read by software from the paper's tables and supplementary files (Rummagene). Names were converted to human gene symbols, whatever the organism studied; row order is not kept.

Genes (9): APC, ATM, MEN1, NF1, NF2, RET, TP53, VHL, WT1
Column: 95010.nxml-Table_2-Genetic_alteration

Paper: PMC11438921
